Source: Rummagene, which extracts columns of genes from supplementary tables. Genes are given as human symbols even where the study used another organism, and not in the table's order.

Genes (12): BMP7 OCLN FZD7 FOXC2 EGFR JAG1 TWIST1 CDH1 SNAI2 CTNNB1 WNT5A SNAI1
Column: v1.xml-Table_1-Down-regulated_genes

Genes (21): WNT5B SPARC KRT14 TCF4 VIM SNAI3 MMP2 TGFB2 ZEB2 KRT19 TFPI2 ITGB1 ITGA5 NOTCH1 MMP9 SPP1 MMP3 KRT7 FN1 TGFB1 TIMP1
Column: v1.xml-Table_1-Unnamed_2

Genes (15): JAG1 CDH1 F11R COL1A2 ZEB2 MMP9 CTNNB1 FOXC2 FZD7 TWIST1 SPP1 BMP7 NOTCH1 EGFR OCLN
Column: v1.xml-Table_2-Down-regulated_genes

Genes (18): TIMP1 TFPI2 MMP3 ITGA5 KRT19 STAT3 SPARC SNAI2 TGFB1 SNAI1 IGFBP4 MMP2 KRT7 ITGB1 FN1 TCF4 TGFB2 PDGFRB
Column: v1.xml-Table_2-Unnamed_2

Genes (14): TFPI2 ZEB2 SPARC MMP2 STAT3 SPP1 CDH1 TGFB2 SNAI2 KRT14 COL3A1 CDH2 WNT11 PLEK2
Column: v1.xml-Table_3-Gene_ID

Paper: PMC7680503
